Gene lists read by software from the paper's tables and supplementary files (Rummagene). Names were converted to human gene symbols, whatever the organism studied; row order is not kept.

Genes (1231): ABCA1, ABCE1, ABCG1, ABCG5, ABCG8, ABL1, ABTB2, ACLY, ACSL1, ACTA2, ACTB, ACTG2, ACTL6A, ACVR2A, ADAM11, ADAM17, ADAM8, ADAM9, ADAMTS1, ADCY2, ADCY3, ADIPOR1, ADIPOR2, ADM, ADSS1, AEBP1, AEBP2, AFF1, AIM2, AKAP10, AKR1B1, AKT1, ALCAM, ALDH1L1, AMOTL2, AMPD3, ANGEL2, ANKRD33B, AP2A2, AP3M2, APAF1, APBB2, APCS, APEX1, APOA1, APOB, APOBEC1, APOBR, APOD, APOE, ARC, AREG, ARHGAP25, ARHGAP30, ARHGDIA, ARHGEF1, ARID3A, ARID5A, ARIH1, ARIH2, ARK2N, ARMC10, ARMC7, ARPC2, ARRB1, ARRDC3, ASNS, ASPH, ATF3, ATF4, ATG4C, ATP1B3, ATP2A2, ATP6V0B, ATRIP, AURKA, AXIN2, AXL, B2M, BACH1, BACH2, BAD, BAK1, BATF, BATF2, BAZ1A, BBS9, BBX, BCAR1, BCL10, BCL2L11, BCL3, BCL6, BHMT, BHMT2, BID, BIN1, BIRC2, BIRC3, BIRC6, BLNK, BMP10, BMP2, BORA, BRD2, BRF1, BTF3, BTG1, BTG2, BTRC, C14orf93, C16orf95, C1R, C3AR1, C3orf62, C5AR1, C5orf34, C8orf58, CAMLG, CAMP, CAPN2, CARD6, CASP1, CASP3, CASP4, CASP8, CASP9, CBFA2T2, CBFB, CBL, CBLB, CBX3, CBX8, CCDC117, CCDC39, CCDC71L, CCK, CCL1, CCL11, CCL19, CCL20, CCL22, CCL3L3, CCL4, CCL5, CCN1, CCN2, CCND1, CCNG2, CCNL1, CCNY, CCR1, CCRL2, CD14, CD163, CD180, CD247, CD274, CD28, CD36, CD3E, CD40, CD40LG, CD44, CD47, CD48, CD5, CD68, CD69, CD72, CD74, CD83, CD8A, CD8B, CD93, CDC37L1, CDC42EP2, CDC42EP4, CDH1, CDH11, CDH5, CDH9, CDK1, CDK12, CDK5R1, CDK6, CDKL1, CDKN1A, CDKN1B, CEBPA, CEBPB, CEBPD, CENPA, CEP290, CFB, CFD, CFL2, CFLAR, CH25H, CHAC1, CHAD, CHD8, CHKA, CHST1, CHUK, CISD2, CISH, CITED2, CKB, CKLF, CLCF1, CLCN6, CLDN5, CLEC4E, CLIC4, CLK1, CLK2, CMPK2, CMTM2, CMTM6, CNR2, CNRIP1, COL16A1, COPB2, COPZ2, COQ10B, COQ9, CPA5, CPD, CPEB1, CPEB4, CPXM1, CREB1, CREB5, CREG1, CRK, CRYM, CSF1, CSF1R, CSF2, CSF2RB, CSF3, CSNK1D, CSNK2A1, CSRNP1, CSRP3, CTLA4, CTNNA2, CTNNB1, CTR9, CWF19L2, CXCL10, CXCL11, CXCL13, CXCL16, CXCL2, CXCL3, CXCL6, CXCR4, CYC1, CYP7A1, DARS1, DAXX, DBF4, DBNDD1, DBP, DCAF7, DCBLD2, DCLRE1A, DCTN1, DCTN2, DCTN3, DDAH2, DDHD2, DDR2, DDX1, DDX5, DEDD2, DENND5A, DHX58, DLST, DLX3, DLX6, DMBT1, DMGDH, DMPK, DNA2, DNAAF9, DNAJB1, DNAJB2, DNAJB4, DNAJC2, DNMT1, DOCK8, DOK1, DOK3, DRAM2, DRAP1, DSG1, DTL, DUSP1, DUSP16, DUSP2, DUSP4, DUSP6, DUT, DYNC1H1, DYRK2, EBI3, ECSIT, EDAR, EDN1, EDNRB, EFHD1, EFNB2, EGR1, EGR2, EGR3, EHD1, EHHADH, EID1, EIF2AK2, EIF2B1, EIF2S1, EIF2S2, EIF3A, EIF4E, ELAVL1, ELF1, ELF2, ELK4, ELL2, ELOVL3, EMC3, ENC1, ENO1, ENOPH1, EPAS1, EPRS1, EPS15, EPSTI1, EREG, ERRFI1, ESYT1, ETF1, ETHE1, ETS2, ETV3, EVI2A, EXOC3L4, EXOSC9, EZH1, EZR, F3, FABP4, FABP7, FADD, FAM133B, FAM20A, FAM43A, FAS, FBXO30, FCER1G, FCGR1A, FEM1B, FGB, FGF11, FGF2, FGFR1OP2, FGG, FKBP1B, FLI1, FLOT2, FLRT3, FOS, FOSB, FOSL1, FOSL2, FOXG1, FRMD6, FST, FTH1, FUBP1, FURIN, FUT4, FYN, G6PD, GAB2, GADD45A, GADD45B, GAS2, GATAD2A, GBP2, GBP4, GBP5, GBP7, GBX2, GCA, GCH1, GDE1, GDF15, GEM, GIMAP4, GINS3, GJA1, GLB1, GLIPR1, GMCL1, GMPR, GMPR2, GNAI3, GNB1, GORAB, GPR132, GPR137C, GPR84, GPR85, GPX1, GPX3, GRAP2, GRINA, GRN, GRWD1, GSPT1, GSTM5, GSTZ1, GTF2B, GTF2F1, GTF3C2, GYS2, H1-8, H2AC20, H2AC7, H2AC8, HAO1, HAPSTR1, HAX1, HBEGF, HCAR2, HCK, HDAC2, HDAC3, HDAC5, HDIP1, HEATR5A, HERC4, HERC6, HERPUD1, HGF, HHEX, HIF1A, HILPDA, HIVEP3, HLA-A, HLA-DMA, HMGCS1, HMMR, HMOX1, HNRNPD, HNRNPU, HOMER2, HOPX, HPCA, HS3ST2, HSD17B10, HSPA5, HSPA8, HTR1A, HTR1B, HYAL1, ICAM1, ICAM2, ICAM4, ICAM5, ID1, ID2, ID3, IDH2, IDO1, IER2, IER3, IER5, IFI16, IFI30, IFI35, IFIH1, IFIT1B, IFIT2, IFIT3, IFITM2, IFITM3, IFNAR1, IFNAR2, IFNB1, IFNG, IFNGR1, IFNGR2, IFRD1, IFRD2, IGDCC3, IGF2R, IGFBP4, IKBKB, IKBKE, IKBKG, IL10, IL10RA, IL10RB, IL12A, IL12B, IL15, IL15RA, IL18, IL1A, IL1B, IL1R1, IL1RN, IL2, IL23A, IL2RA, IL2RB, IL2RG, IL33R, IL3RA, IL4I1, IL6, IL7R, ILK, INHBA, INPP5D, INSIG2, INTS7, IQGAP1, IRAK1, IRAK2, IRAK3, IRAK4, IRF1, IRF2, IRF2BP2, IRF3, IRF4, IRF5, IRF7, IRF9, IRGM, IRGQ, IRS1, IRS2, ISG15, ISG20, ITCH, ITGA2, ITGA4, ITGA5, ITGA6, ITGAE, ITGAM, ITGAX, ITGB1, ITGB2, ITGB3, ITK, ITPKB, ITPR1, JAG1, JAK1, JAK3, JAKMIP2, JDP2, JMJD6, JUN, JUNB, JUND, KBTBD11, KCNAB1, KDELR1, KDM6B, KHSRP, KIAA0232, KIF17, KLF10, KLF6, KLF9, KLHL24, KLHL7, KPNA3, KRR1, KRT14, LAMC3, LAP3, LCORL, LCT, LDLR, LDLRAP1, LFNG, LGALS3, LGALS3BP, LHFPL2, LHX1, LIG3, LILRB4, LIMS1, LIPA, LIPN, LITAF, LMAN1, LMCD1, LMO2, LMO4, LPAR1, LPAR6, LRATD2, LRP1, LRP2BP, LRP4, LRR1, LRRC18, LSM3, LTB, LTBP1, LTBP2, LY6E, LY96, LYL1, LYN, MAD2L1, MAF, MAFB, MAFF, MAFK, MAGEB5, MALT1, MAN2B1, MAP1LC3B, MAP2K1, MAP2K3, MAP2K4, MAP2K6, MAP2K7, MAP3K1, MAP3K14, MAP3K2, MAP3K3, MAP3K7, MAP3K8, MAP4K4, MAPK1, MAPK14, MAPK3, MAPK8, MAPK8IP1, MAPK9, MARCKSL1, MAT2A, MAZ, MBD2, MBTD1, MCL1, MCM2, MCM3, MCM5, MCM6, MCM7, MCMBP, MDM2, MDP1, MED27, MED31, MERTK, METRNL, MEX3C, MFGE8, MFSD11, MID1, MKI67, MKNK1, MKNK2, MLH1, MMD, MMP13, MMP14, MMP15, MMP7, MMP9, MOS, MOSPD2, MRPL52, MRPS34, MSC, MSR1, MST1, MTA2, MTDH, MTF1, MTMR14, MTSS1, MVP, MX1, MXD1, MYC, MYCN, MYD88, MYF5, MYO1C, MYOM2, MYT1, NAA10, NAB2, NAGK, NAMPT, NCAPH2, NCK1, NCK2, NCOA3, NCOA5, NDEL1, NDST2, NDUFA12, NEDD9, NEIL3, NET1, NEURL3, NFAT5, NFE2, NFE2L2, NFIL3, NFKB1, NFKB2, NFKBIA, NFKBIB, NFKBID, NFKBIE, NFKBIZ, NFS1, NGF, NHERF2, NHLRC1, NHSL3, NISCH, NKX2-2, NLRP3, NLRP5, NME4, NMI, NONO, NOS2, NOTCH2, NPR3, NPTXR, NPY2R, NR1H2, NR1H3, NR4A1, NR4A3, NT5C3A, NTRK3, NUPR1, OAS1, OAS2, OAS3, OASL, ODC1, OLFM4, OLR1, ORAI2, OSGIN2, OSM, OSTC, OTUD1, P2RY2, PABPC1, PAK1, PAPOLA, PARD6G, PARP1, PARP14, PARVA, PARVB, PBX3, PCDH7, PCDHB7, PCF11, PCK2, PCP4, PDCD1, PDE4B, PDGFA, PDGFB, PDGFRL, PDPK1, PDPN, PDXK, PELI1, PELI2, PELI3, PER1, PFKFB3, PGLYRP1, PHB2, PHF11, PHF19, PHKA2, PHLDA1, PIGQ, PIK3AP1, PIK3CA, PIK3CG, PIK3R1, PIM1, PIM3, PIP5K1B, PITPNM1, PKN2, PLA2G5, PLAGL1, PLAU, PLAUR, PLCG1, PLEK, PLIN4, PLK2, PLK3, PLOD2, PLSCR1, PLTP, PML, PNCK, PNRC1, POGLUT3, POLR3D, POLR3F, POMT1, PON1, PON2, POU2F2, PPARD, PPARG, PPCDC, PPFIBP1, PPIC, PPM1A, PPP1R10, PPP1R2, PPP1R3C, PPP3R1, PPP5C, PRDM1, PRDM2, PRKACA, PRKCD, PRMT2IP, PRRC1, PRRX2, PSEN1, PSMA1, PSMA2, PSMA3, PSMA4, PSMA5, PSMA6, PSMA7, PSMB1, PSMB10, PSMB2, PSMB3, PSMB8, PSMB9, PSMD8, PSME1, PSME2, PSTPIP1, PTGER4, PTGS1, PTGS2, PTK2, PTK2B, PTPN11, PTPN4, PTPN6, PTPRJ, PTX3, R3HDM1, RAB11FIP1, RAB12, RAB14, RAB20, RAB27A, RAB33A, RAB36, RAB8A, RABGEF1, RAD23B, RALGDS, RAN, RANBP1, RAPGEF2, RAPH1, RASA1, RASGEF1B, RASSF1, RASSF4, RBMS1, RCL1, RCSD1, RECQL, REL, RELA, RELB, REPIN1, RFC1, RFC4, RFFL, RFX5, RGMB, RGS1, RGS2, RGS3, RGS6, RHEB, RHOC, RHOH, RHOV, RHPN1, RIPK1, RIPK2, RND3, RNF121, RNF145, RNF166, RNF187, RNF19A, RNF2, RNF213, RO60, ROBO1, RP9, RPA2, RPL12, RPL3, RPS27, RPS29, RPS9, RRM2, RRP9, RRS1, RSAD2, RTN4, S100A10, S100A11, S1PR1, SAMD4A, SAMSN1, SARM1, SAT1, SBNO2, SCAP, SCARA3, SCARB1, SCARB2, SCARF2, SCN11A, SCN8A, SCUBE2, SDC1, SDC2, SDC4, SDCBP, SDE2, SDS, SEC14L1, SELE, SELL, SEPHS2, SERPINE1, SERPINF1, SERPING1, SERTAD1, SERTAD2, SESN2, SET, SF3A1, SF3A3, SF3B4, SFPQ, SFTPC, SGK1, SGMS1, SH3BGRL, SH3BP5, SHC3, SHMT2, SIAH2, SIGIRR, SIGLEC1, SIRT3, SIVA1, SKIL, SKP1, SKP2, SLAMF7, SLBP, SLC16A10, SLC16A6, SLC20A1, SLC22A3, SLC22A8, SLC25A33, SLC27A1, SLC2A1, SLC30A1, SLC31A2, SLC37A2, SLC38A2, SLC39A6, SLC3A2, SLC4A7, SLC7A5, SLFN12, SMAD4, SMARCC1, SMARCD2, SNAPC3, SOAT2, SOCS1, SOCS3, SOCS7, SOD2, SOS1, SOX7, SP1, SPAG9, SPRY2, SQLE, SQSTM1, SRC, SREBF1, SREBF2, SRF, SRSF7, SRXN1, SSBP1, SSR1, SST, ST6GAL1, STAG2, STAMBPL1, STAP1, STAR, STAT1, STAT2, STAT3, STAT5A, STC2, STK17B, STK38L, STK40, STRN3, STX11, STX6, SUMO1, SUPT20H, SUPT6H, SWAP70, SYK, SYTL4, TAB1, TAB2, TAF1D, TAF7, TANK, TAOK1, TAP1, TARS1, TASL, TBK1, TBPL1, TCF19, TDP2, TEAD4, TFCP2L1, TFEC, TFF1, TFPI, TFPT, TGFB1, TGIF1, TGM2, THBD, THBS1, THBS4, TICAM1, TICAM2, TIMP1, TIPARP, TIRAP, TJP1, TLE5, TLN1, TLR1, TLR2, TLR3, TLR4, TLR5, TLR6, TLR7, TLR8, TLR9, TMEM106B, TMEM140, TMEM176B, TNF, TNFAIP2, TNFAIP3, TNFAIP6, TNFRSF11A, TNFRSF12A, TNFRSF1A, TNFRSF1B, TNFRSF25, TNFSF10, TNFSF11, TNFSF13, TNFSF13B, TNIP1, TNPO2, TOLLIP, TOM1L1, TOP2A, TP53INP1, TP53INP2, TPBG, TPD52L2, TRADD, TRAF1, TRAF2, TRAF3, TRAF6, TRAPPC10, TREX1, TRIB1, TRIM13, TRIM21, TRIM26, TRIM27, TRIM41, TRPS1, TSC1, TSC2, TSC22D1, TSC22D4, TSPAN33, TSPO, TTC33, TUBB6, TUBGCP4, TUBGCP5, TULP4, TXNIP, TXNRD1, TYK2, TYMP, TYMS, UBA1, UBA6, UBA7, UBC, UCHL3, UCP1, UCP2, UNG, UQCRC1, UROC1, USF1, USP4, USP8, VAT1, VAV1, VCAM1, VDAC1, VEGFA, VEGFC, VPS29, VPS37C, WARS1, WAS, WFDC2, WIPI1, WSB1, WTAP, XIAP, XRCC6, YBX1, YES1, YTHDC1, YWHAB, YWHAE, YWHAG, YWHAH, YWHAZ, ZBTB1, ZBTB10, ZBTB14, ZBTB16, ZBTB32, ZBTB7B, ZC3H12A, ZC3H12C, ZC3H4, ZEB2, ZFAND2A, ZFAND5, ZFP36, ZFP36L1, ZFP36L2, ZFP62, ZFP90, ZHX2, ZMYM2, ZMYND8, ZNF107, ZNF207, ZNF23, ZNF250, ZNF263, ZNF443, ZNF565, ZNF606, ZNF613, ZNF800, ZWINT
Column: Table_1.xlsx-Supplement_T1-Supplement_Table_1
Caption: were collected and organized. To do this, a two-step approach ( Figure 1 and **Supplementary Table S1**)  Click here for additional data file

Genes (71): ADM, APOBEC1, ARHGAP25, ARRDC3, BATF, BLNK, BORA, C3AR1, C5AR1, CASP4, CCL22, CCL4, CD274, CD36, CD69, CD72, CD83, CD93, CXCL10, CXCL13, DHX58, EBI3, EPSTI1, EVI2A, FABP4, FCER1G, FOS, GBP2, GBP7, HERC6, HGF, ID1, IFIH1, IFIT3, IL10, IL1B, IRAK3, ISG15, ITGA4, LGALS3BP, MID1, MKI67, MSR1, MX1, NOS2, OAS2, OAS3, PARP14, PIK3AP1, PSMB8, PSMB9, PTGER4, RASGEF1B, RASSF4, RGS1, RSAD2, SAMSN1, SERPING1, SIGLEC1, SLC37A2, STAP1, STAT1, SYK, TLR1, TNFAIP2, TNFRSF1B, TRAF1, TRPS1, UBA7, VAV1, WAS
Column: Table_9.xlsx-match_to_28_datasets_up-Unnamed_1
Caption: counted as Up and down-regulated gene numbers and the percentages were calculated, accordingly (see **Supplementary Table 9**)  Click here for additional data file

Genes (17): CENPA, CREG1, DUSP4, EFHD1, F3, FOXG1, HBEGF, HOMER2, ID1, ITGA6, ITGAX, LIPA, LRATD2, NFE2L2, PDGFB, SRXN1, TGM2
Column: Table_9.xlsx-match_to_28_datasets_down-Unnamed_1
Caption: counted as Up and down-regulated gene numbers and the percentages were calculated, accordingly (see **Supplementary Table 9**)  Click here for additional data file

Genes (251): AATF, ACSF2, ACSL4, ADPRS, AIFM1, AIM2, AKT1, AKT2, AKT3, APAF1, ATG10, ATG12, ATG16L1, ATG16L2, ATG3, ATG4A, ATG4B, ATG4C, ATG4D, ATG5, ATG7, ATM, ATP5MC1, ATP5MC2, ATP5MC3, ATR, AURKA, AURKB, AURKC, AVEN, BAD, BAG1, BAG2, BAG3, BAG4, BAG5, BAG6, BAK1, BAX, BBC3, BCL10, BCL2, BCL2L1, BCL2L11, BCL2L2, BECN1, BID, BIK, BIRC2, BIRC3, BIRC5, BIRC6, BIRC7, BLK, BOK, BUB1, BUB1B, BUB3, CAD, CALR, CASP1, CASP10, CASP4, CASP5, CASP6, CASP7, CASP8, CASP9, CAV1, CCNB1, CCND1, CCNE1, CDC20, CDC25A, CDC25C, CDK1, CDKN1A, CDKN1B, CENPE, CGAS, CHD1, CHEK1, CHEK2, CISD1, CISD2, CKMT1A, CKMT1B, CTNNA1, CTSB, CYLD, DECR1, DFFA, DIABLO, DNM1L, DPP4, DRAM1, E2F1, E2F2, E2F3, E2F4, E2F5, E2F6, E2F7, E2F8, EGFR, EIF2S1, ELANE, EMC2, ENTPD1, EZR, FADD, FANCD2, FAS, FASLG, FDFT1, GABARAP, GABARAPL1, GABARAPL2, GCLC, GLS2, GOT1, GPX4, GSDMD, GSDME, GSK3B, HGF, HK1, HK2, HMGB1, HSPA1A, HSPA5, HSPB1, HTRA2, IFNAR1, IFNAR2, IFNGR1, IL18, IL1B, ILK, INSR, IREB2, ITGA1, ITGA5, ITGA6, ITGAV, ITGB1, ITGB3, KDR, KRAS, LPCAT3, MAD1L1, MAD2L1, MAP1LC3A, MAP1LC3B, MAP1LC3B2, MAP1LC3C, MAP2K1, MAP2K2, MAP2K3, MAP2K4, MAP2K5, MAP2K6, MAP2K7, MAPK1, MAPK14, MAPK8, MAPKAPK2, MEFV, MIF, MLKL, MPO, MRTFA, MRTFB, MT1G, MTMR14, MTOR, MYC, MYT1, NFE2L2, NLRC4, NLRP1, NLRP3, NT5E, NUMA1, P2RX7, P2RY2, PADI4, PANX1, PARP1, PDGFRA, PDGFRB, PIK3C3, PIK3CA, PIK3CD, PIK3CG, PIK3R1, PIK3R2, PMAIP1, PPID, PRKCE, PRKN, PRTN3, PTK2, PYCARD, RAF1, RB1, REL, RELB, RHOA, RIGI, RIPK1, RIPK3, RNF146, ROCK1, ROCK2, ROS1, RUBCN, SLC1A5, SLC25A3, SLC25A4, SPG7, SRC, SRF, STAT3, STING1, TFRC, TLR3, TLR4, TLR7, TNF, TNFRSF10A, TNFRSF10B, TNFRSF1A, TNFRSF25, TNFSF10, TNFSF12, TP53, TRADD, TSPO, TTK, ULK1, ULK2, VAMP1, WEE1, XIAP, YWHAB, YWHAE, YWHAG, YWHAH, YWHAQ, YWHAZ
Column: Table_7.xlsx-Cell_death_related_gene_305-Supplementary_Table_8
Caption: genes with |logFC|>1 in the category, Red, means upregulated and Blue, means downregulated (see **Supplementary Table 7**)  Click here for additional data file

Genes (130): AATF, ACSF2, ACSL4, AKT2, AKT3, APAF1, ATG16L1, ATG16L2, ATG4B, ATG5, ATP5MC1, ATP5MC2, AURKA, AURKB, BAD, BAG2, BAG3, BAK1, BAX, BBC3, BCL2L1, BCL2L11, BID, BIRC3, BIRC5, BIRC6, BUB1, BUB1B, CAD, CASP1, CASP6, CASP9, CAV1, CCNB1, CCND1, CCNE1, CDC20, CDC25A, CDC25C, CDK1, CDKN1A, CDKN1B, CENPE, CHD1, CHEK1, CHEK2, CTSB, CYLD, DECR1, DPP4, DRAM1, E2F1, E2F2, E2F3, E2F4, E2F5, E2F6, E2F7, E2F8, EGFR, EZR, FANCD2, GABARAP, GABARAPL1, GABARAPL2, GCLC, GOT1, GPX4, HK1, HK2, HMGB1, HSPA1A, HSPA5, IFNAR1, IFNGR1, IL18, INSR, IREB2, ITGA1, ITGA6, ITGB1, ITGB3, LPCAT3, MAD2L1, MAP1LC3B, MAP2K4, MIF, MLKL, MPO, MYC, NFE2L2, NLRP1, NT5E, PANX1, PARP1, PDGFRB, PIK3C3, PIK3CA, PIK3R1, PMAIP1, PPID, PRKCE, PTK2, PYCARD, REL, RELB, RHOA, RIPK3, SLC1A5, STAT3, TFRC, TLR4, TNFRSF10A, TNFRSF10B, TNFRSF25, TNFSF10, TNFSF12, TRADD, TSPO, TTK, ULK1, ULK2, WEE1, XIAP, YWHAB, YWHAE, YWHAG, YWHAH, YWHAQ, YWHAZ
Column: Table_7.xlsx-Cell_death_related_gene_305-Unnamed_3
Caption: genes with |logFC|>1 in the category, Red, means upregulated and Blue, means downregulated (see **Supplementary Table 7**)  Click here for additional data file

Genes (165): ASH1L, ATAT1, AURKB, BMI1, BPTF, BTAF1, CARM1, CLOCK, CREBBP, DNMT1, DNMT3A, DNMT3B, DNMT3L, DOT1L, DZIP3, EHMT1, EHMT2, ELP3, EP300, EZH1, EZH2, GTF3C4, HAT1, HDAC1, HDAC10, HDAC11, HDAC2, HDAC3, HDAC4, HDAC5, HDAC6, HDAC7, HDAC8, HDAC9, JMJD1C, JMJD6, KAT2A, KAT2B, KAT5, KAT6A, KAT6B, KAT7, KAT8, KDM1A, KDM1B, KDM2A, KDM2B, KDM3A, KDM3B, KDM4A, KDM4B, KDM4C, KDM4D, KDM5A, KDM5B, KDM5C, KDM5D, KDM6A, KDM7A, KDM8, KMT2A, KMT2B, KMT2C, KMT2D, KMT2E, KMT5A, KMT5B, KMT5C, MAPK8, NAA10, NAA20, NAA30, NAA40, NAA50, NAA60, NAT10, NAT14, NAT8, NAT9, NCOA1, NCOA3, NSD1, NSD2, PHF2, PHF8, PIAS1, PIAS2, PIAS3, PIAS4, PPM1D, PPP1CC, PPP2CA, PPP2CB, PRDM1, PRDM10, PRDM11, PRDM12, PRDM14, PRDM15, PRDM16, PRDM2, PRDM4, PRDM5, PRDM6, PRDM7, PRDM8, PRDM9, PRKAA1, PRKCA, PRKCB, PRMT1, PRMT2, PRMT3, PRMT6, PRMT7, PRMT8, RANBP2, RING1, RIOX2, RNF20, RNF40, RPS6KA3, RPS6KA4, RPS6KA5, SAE1, SENP1, SENP2, SENP3, SENP5, SENP6, SENP7, SETD1A, SETD1B, SETD2, SETD3, SETD4, SETD5, SETD7, SETDB1, SETDB2, SETMAR, SIRT1, SIRT2, SIRT3, SIRT4, SIRT5, SIRT6, SIRT7, SMYD1, SMYD3, SMYD4, SMYD5, SSRP1, STK26, SUV39H1, SUV39H2, TAF1, TAF5L, TAF6L, UBA2, UBE2E1, UTY, VRK1, VRK2, WAC
Column: Table_5.xlsx-Epigenetic_reprogramming_168-Supplementary_Table_6
Caption: color in front of each gene represents the enzyme category it belongs to (see **Supplementary Table 5**)  Click here for additional data file

Genes (65): ASH1L, AURKB, CLOCK, CREBBP, DNMT3A, DOT1L, EZH1, GTF3C4, HAT1, HDAC11, HDAC5, HDAC8, HDAC9, JMJD1C, JMJD6, KAT2B, KAT6B, KDM2A, KDM3A, KDM4C, KDM4D, KDM5C, KDM6A, KDM7A, KMT5A, KMT5C, NAA30, NAA50, NAT10, NCOA1, NSD1, NSD2, PHF2, PIAS1, PPM1D, PPP1CC, PPP2CA, PRDM1, PRDM16, PRDM2, PRDM4, PRDM8, PRMT1, PRMT2, PRMT3, RIOX2, RNF20, RPS6KA3, RPS6KA4, RPS6KA5, SENP1, SENP3, SENP7, SETD1A, SETD2, SETD4, SETD5, SETDB1, SIRT1, SIRT3, SIRT4, SSRP1, TAF1, UTY, WAC
Column: Table_5.xlsx-Epigenetic_reprogramming_168-Unnamed_3
Caption: color in front of each gene represents the enzyme category it belongs to (see **Supplementary Table 5**)  Click here for additional data file

Genes (51): AAK1, ACBD5, BAG3, BPNT1, BTF3, CHD7, CKAP5, CLINT1, DNAJC10, DNM1L, EIF3E, EIF3F, EIF3I, GBF1, HAUS6, IRS1, ITPRIPL1, KAT7, KIF11, KPNB1, LRRFIP1, NACA, NUDCD1, PKMYT1, POLR2B, PRMT7, PSMB3, PSMC2, PSMD1, PXN, RANGAP1, RETREG1, RPL13A, RRM2, RSL24D1, S100A11, SCFD1, SNRPE, SNX9, SRP68, STAT5A, STX5, TBCB, TFEB, TNPO1, UHRF1, UTP20, UTP3, VAPA, YKT6, ZFYVE1
Column: fimmu-12-653110.nxml--Unnamed_0
Caption: and four histone deacetylases were increased in HMECs infected by MERS-CoV. As shown in **Table 4B**  The 55 histone methyltransferases and 24 demethylases are differentially expressed in endothelial cells and other cells infected by several coronaviruses such as SARS-CoV, MERS-CoV and mutant coronavirusesOriginTimeHistone methyltransferaseKMT2AKMT2DKMT2CKMT2BKMT2ESETD1ASETD1BASH1LEHMT2SUV39H1SUV39H2SETDB1EHMT1PRDM2SETD2NSD1SYMD2DOT1LSETD7SETD8SUV420H1SUV420H2EZH2EZH1SETD3SETD4SETD5SETD6-1WHSC1SETMARSETDB2PRDM16PRDM5PRDM1PRDM11PRDM6PRDM12PRDM14PRDM7PRDM9PRDM8PRDM4PRDM10PRDM15PRMT2PRMT6PRMT3PRMT1PRMT8CARM1PRMT7SMYD1SMYD3SMYD4SMYD5Histone demethylaseKDM1AKDM1BKDM2AKDM2BKDM3AKDM3BKDM5AKDM5BKDM5CKDM5DKDM4AKDM4BKDM4CKDM4DKDM6AJHDM1DUTYJMJD1CKDM8JMJD6MINAC14ORF169PHF8PHF2

Genes (29): CCR6, CD40, CXCR4, IFNAR1, IFNGR1, IFNGR2, IL10RB, IL13RA1, IL13RA2, IL15RA, IL17RA, IL17RE, IL1R1, IL20RB, IL3RA, IL4R, IL6ST, IL7R, TNFRSF10A, TNFRSF10B, TNFRSF10C, TNFRSF10D, TNFRSF11A, TNFRSF11B, TNFRSF12A, TNFRSF14, TNFRSF19, TNFRSF25, TNFRSF4
Column: fimmu-12-653110.nxml--Gene_symbol

Genes (76): ASH1L, CARM1, DOT1L, EHMT1, EHMT2, EZH1, EZH2, JMJD1C, JMJD6, KDM1A, KDM1B, KDM2A, KDM2B, KDM3A, KDM3B, KDM4A, KDM4B, KDM4C, KDM4D, KDM5A, KDM5B, KDM5C, KDM5D, KDM6A, KDM7A, KDM8, KMT2A, KMT2B, KMT2C, KMT2D, KMT2E, KMT5A, KMT5B, KMT5C, NSD1, NSD2, PHF2, PHF8, PRDM1, PRDM10, PRDM11, PRDM12, PRDM14, PRDM15, PRDM16, PRDM2, PRDM4, PRDM5, PRDM6, PRDM7, PRDM8, PRDM9, PRMT1, PRMT2, PRMT3, PRMT6, PRMT7, PRMT8, RIOX2, SETD1A, SETD1B, SETD2, SETD3, SETD4, SETD5, SETD7, SETDB1, SETDB2, SETMAR, SMYD1, SMYD3, SMYD4, SMYD5, SUV39H1, SUV39H2, UTY
Column: fimmu-12-653110.nxml--Virus

Paper: PMC8269631 (part 2 of 2)
